Paper: PMC6332695
Source: Rummagene, which extracts columns of genes from supplementary tables. Genes are given as human symbols even where the study used another organism, and not in the table's order.

Column: 13148_2019_608_MOESM1_ESM.docx-3-Gene_Symbol
Caption: Disease Study (AREDS) classification, using key features as described in the Minnesota Grading System [**1**]  Table S1. Minnesota Grading System (MGS) – based on the AREDS grading system. Table S2. Demographic characteristics of all RPE samples used in the study including EWAS discovery cohort, independent sample cohort, and expression studies cohort. Table S3. Model parameters used for data analysis. Table S4. Bisulfite Pyrosequencing primer sequences. Table S5. Comparison of demographic characteristics between AMD cases and normal human donor RPE cells in our EWAS discovery cohort, independent sample cohort and combined cohorts. Table S6. RT-qPCR primer sequences. Table S7. Candidate Genes: Literature search results. Table S8. SNPs associated with candidate gene CpG site. Table S9. Histone modifications enriched at differentially methylated CpG loci in various cell types and cell lines represented in the ENCODE data. Table S10. Histone modifications enrichment in Differentially Methylated Regions in AMD. Table S11. Analysis of differentially methylated CpG loci in relation to proposed Cis-Regulatory Elements (CRE) in the RPE/Choroid from the data of T. Cherry et al. (doi: https://doi.org/10.1101/412361, http://biorxiv.org/cgi/content/short/412361v1, Epigenomic Profiling and Single-Nucleus-RNA-Seq Reveal Cis-Regulatory Elements in Human Retina, Macula and RPE and Non-Coding Genetic Variation). Table S12. Target differentially methylated CpG probes in relation to ATAC-Seq peaks in identified in RPE tissue in Wang et al, 20187. (DOCX 115 kb)
Genes (6): SKI RIC3 FAIM2 GRIA4 EIF2AK3 GTF2H4

Column: 13148_2019_608_MOESM1_ESM.docx-5-FAIM2
Genes (7): SKI TNXB GTF2H4 EIF2AK3 RIC3 FAIM2 GRIA4

Column: 13148_2019_608_MOESM1_ESM.docx-6-Gene_Symbol
Genes (9): TNXB EIF2AK3 SKI RIC3 GTF2H4 EDEM2 FAIM2 BDNF GRIA4

Column: 13148_2019_608_MOESM1_ESM.docx-7-Gene
Genes (8): GRIA4 EDEM2 FAIM2 EIF2AK3 RIC3 SKI GTF2H4 BDNF

Column: 13148_2019_608_MOESM1_ESM.docx-8-Gene; 13148_2019_608_MOESM1_ESM.docx-10-Gene; 13148_2019_608_MOESM1_ESM.docx-11-Gene; 13148_2019_608_MOESM1_ESM.docx-11-Gene_1; 13148_2019_608_MOESM1_ESM.docx-11-Gene_2
Genes (9): GTF2H4 RIC3 EIF2AK3 FAIM2 STARD10 SKI EDEM2 BDNF SMPD2
